Paper: PMC6330399
Source: Rummagene, which extracts columns of genes from supplementary tables. Genes are given as human symbols even where the study used another organism, and not in the table's order.

Column: 13195_2018_458_MOESM4_ESM.xlsx-Replicated_Set_of_SNPs-Unnamed_4; 13195_2018_458_MOESM2_ESM.xlsx-Replicated_Set_of_SNPs-Unnamed_4
Caption: under plans 1–3 contained 31, 20, and 23 SNPs, respectively (Additional file 1: Tables S**4**)  Detailed information about the AD-associated SNPs under analysis plan 3 (only females). (XLSX 72 kb)
Genes (5): APOC1 APOE BCAM NECTIN2 TOMM40

Column: 13195_2018_458_MOESM4_ESM.xlsx-Non-replicated_Set_of_SNPs-Unnamed_4
Caption: under plans 1–3 contained 31, 20, and 23 SNPs, respectively (Additional file 1: Tables S**4**)  Detailed information about the AD-associated SNPs under analysis plan 3 (only females). (XLSX 72 kb)
Genes (32): ADAMTS16 AP2A2 APOE ATG10 BIN1 CCSER2 CDH4 CHID1 COLEC10 CPNE3 DUSP10 EPOP FAM234B FRMD4A HEBP1 IPCEF1 KRT85 LAMA2 LYZL1 ME3 MEF2A NECTIN2 NUDT7 PAX5 PRKN PROM1 PTPRD SPCS3 TOMM40 TXNDC16 XDH ZNF85

Column: 13195_2018_458_MOESM4_ESM.xlsx-Meta-analysis_Set_of_SNPs-Unnamed_4
Caption: under plans 1–3 contained 31, 20, and 23 SNPs, respectively (Additional file 1: Tables S**4**)  Detailed information about the AD-associated SNPs under analysis plan 3 (only females). (XLSX 72 kb)
Genes (8): ANTXR1 MRPL39 NECTIN2 SFSWAP STK32B SYK TNXB TOMM40

Column: 13195_2018_458_MOESM4_ESM.xlsx-Nominally_Sig_Set_of_SNPs-Unnamed_4
Caption: under plans 1–3 contained 31, 20, and 23 SNPs, respectively (Additional file 1: Tables S**4**)  Detailed information about the AD-associated SNPs under analysis plan 3 (only females). (XLSX 72 kb)
Genes (19): CAP2 DCAF12L1 EMX2 FGFR2 FNDC3B FRMD6 LRRN2 LTBP1 NCEH1 NELL1 PAX5 PLXNA2 PTGIR RGS2 SLIT2 TASOR2 TFRC WHAMM YDJC

Column: 13195_2018_458_MOESM4_ESM.xlsx-Regions-Unnamed_4
Caption: under plans 1–3 contained 31, 20, and 23 SNPs, respectively (Additional file 1: Tables S**4**)  Detailed information about the AD-associated SNPs under analysis plan 3 (only females). (XLSX 72 kb)
Genes (26): ATG10 BIN1 CCSER2 CDH4 DUSP10 FAM234B FGFR2 FRMD4A FRMD6 HEBP1 KRT85 LRRN2 LTBP1 LYZL1 ME3 MEF2A MRPL39 NUDT7 PLXNA2 SFSWAP STK32B TASOR2 TNXB TXNDC16 WHAMM YDJC

Column: 13195_2018_458_MOESM4_ESM.xlsx-Regions-Unnamed_8
Caption: under plans 1–3 contained 31, 20, and 23 SNPs, respectively (Additional file 1: Tables S**4**)  Detailed information about the AD-associated SNPs under analysis plan 3 (only females). (XLSX 72 kb)
Genes (22): ADAMTS5 BIN1 CCNG1 CDC45 CDH4 CR1 FRMD4A FRMD6 GHITM GRIN2B MEX3B MPP7 MSX2 MUC22 PLPP4 RIMBP2 SLC4A8 SOX13 STK32B SYNM TTC27 VAT1L

Column: 13195_2018_458_MOESM5_ESM.xlsx-Sig_in_Males_Non-sig_in_Females-Unnamed_4
Caption: plans, there were several SNPs associated with AD at a nominal level of significance (**5**)  Detailed information about the nominally AD-associated SNPs with the opposite pattern of significance in males and females. (XLSX 40 kb)
Genes (15): ADAM28 ADAMTSL1 AJUBA COL23A1 CRACD CTTN FMNL2 JARID2 MAGEB18 MB21D2 MFGE8 MICAL3 MUC4 NID1 SUCLA2

Column: 13195_2018_458_MOESM5_ESM.xlsx-Sig_in_Females_Non-sig_in_Males-Unnamed_4
Genes (17): CAP2 DCAF12L1 EMX2 FGFR2 FNDC3B FRMD6 LRRN2 LTBP1 NCEH1 NELL1 PLXNA2 PTGIR RGS2 SLIT2 TFRC WHAMM YDJC

Column: 13195_2018_458_MOESM1_ESM.docx-15-Closest_Gene
Caption: dataset. Demographic information about the cohorts included in our study is presented in Table **1**  Table S1. Cases and controls included. Table S2. QC-passed SNPs analyzed in datasets. Table S3. Genomic inflation factors (λ values) from logistic regression models. Table S4–S6. Replicated set of SNPs detected under analysis plan 1 (males and females), plan 2 (only males), and plan 3 (only females). Table S7–S9. Nonreplicated set of SNPs detected under analysis plan 1 (males and females), plan 2 (only males), and plan 3 (only females). Table S10–S12. Meta-analysis set of SNPs detected under analysis plan 1 (males and females), plan 2 (only males), and plan 3 (only females). Table 13. LD information about newly detected SNPs under plans 1–3 for which proxy AD-associated loci exist in 1-Mb flanking regions [8, 9]. Table S14. Coding schema used to determine APOE genotypes. Table 15. Information about LD between APOE SNPs and AD-associated SNPs located on chromosome 19 [8]. Table S16–S17. Wald χ2 test to compare ORs of SNPs between males and females for SNPs that were specifically significant in males and in females. Figure S1–S6. Manhattan plot and QQ plot of genome-wide association results under analysis plan 1 (males and females), plan 2 (only males), and plan 3 (only females). Supporting Acknowledgment. Furthre information about the four cohorts under consideration. (DOCX 284 kb)
Genes (16): ADCY8 CERS3 FBXL13 HTR2A KBTBD8 KLHL4 LNPEP MFSD1 NCK2 PLAUR PSD3 RAPH1 REG3A SMIM45 TBC1D14 TRH

Column: 13195_2018_458_MOESM1_ESM.docx-16-Closest_Gene
Genes (30): ADAMTS16 ANTXR1 ATG10 BIN1 CCSER2 CDH4 COLEC10 CPNE3 DUSP10 FRMD4A IPCEF1 KRT85 LAMA2 LYZL1 ME3 MEF2A MRPL39 NUDT7 PAX5 PRKN PROM1 PTPRD SFSWAP SPCS3 STK32B SYK TNXB TXNDC16 XDH ZNF85

Column: 13195_2018_458_MOESM6_ESM.xlsx-Non-replicated_Set_of_SNPs-Unnamed_4
Caption: their odds ratios were significantly different between males and females. Additional file 1: Tables S1**6**  Detailed information about the results from the Wald χ2 test to compare ORs of SNPs between males and females. (XLSX 107 kb)
Genes (36): ADAMTS16 ATG10 BIN1 CCSER2 CDH4 CERS3 COLEC10 CPNE3 DUSP10 FBXL13 FRMD4A HTR2A IPCEF1 KRT85 LAMA2 LYZL1 ME3 MEF2A MFSD1 NCK2 NUDT7 PAX5 PLAUR PRKN PROM1 PSD3 PTPRD RAPH1 REG3A SMIM45 SPCS3 TBC1D14 TRH TXNDC16 XDH ZNF85

Column: 13195_2018_458_MOESM6_ESM.xlsx-Meta-analysis_Set_of_SNPs-Unnamed_4
Genes (8): ANTXR1 KBTBD8 KLHL4 MRPL39 SFSWAP STK32B SYK TNXB

Column: 13195_2018_458_MOESM6_ESM.xlsx-Nominally_Sig_Set_of_SNPs-Unnamed_4
Genes (32): ADAM28 ADAMTSL1 AJUBA CAP2 COL23A1 CRACD CTTN DCAF12L1 EMX2 FGFR2 FMNL2 FNDC3B FRMD6 JARID2 LRRN2 LTBP1 MAGEB18 MB21D2 MFGE8 MICAL3 MUC4 NCEH1 NELL1 NID1 PLXNA2 PTGIR RGS2 SLIT2 SUCLA2 TFRC WHAMM YDJC

Column: 13195_2018_458_MOESM3_ESM.xlsx-Replicated_Set_of_SNPs-Unnamed_4
Caption: The replicated sets of SNPs under plans 1–**3**  Detailed information about the AD-associated SNPs under analysis plan 2 (only males). (XLSX 57 kb)
Genes (7): ADCY8 APOC1 APOE LNPEP MFSD1 NECTIN2 TOMM40

Column: 13195_2018_458_MOESM3_ESM.xlsx-Non-replicated_Set_of_SNPs-Unnamed_4
Caption: The replicated sets of SNPs under plans 1–**3**  Detailed information about the AD-associated SNPs under analysis plan 2 (only males). (XLSX 57 kb)
Genes (15): APOC1 APOE CERS3 FBXL13 HTR2A MFSD1 NCK2 PLAUR PSD3 RAPH1 REG3A SMIM45 TBC1D14 TOMM40 TRH

Column: 13195_2018_458_MOESM3_ESM.xlsx-Nominally_Sig_Set_of_SNPs-Unnamed_4
Caption: The replicated sets of SNPs under plans 1–**3**  Detailed information about the AD-associated SNPs under analysis plan 2 (only males). (XLSX 57 kb)
Genes (19): ADAM28 ADAMTSL1 AJUBA C2 COL23A1 CRACD CTTN FMNL2 JARID2 MAGEB18 MB21D2 MFGE8 MICAL3 MUC4 MYBPC1 NID1 REM2 RFPL3 SUCLA2

Column: 13195_2018_458_MOESM3_ESM.xlsx-Regions-Unnamed_4
Caption: The replicated sets of SNPs under plans 1–**3**  Detailed information about the AD-associated SNPs under analysis plan 2 (only males). (XLSX 57 kb)
Genes (13): ADCY8 C2 CERS3 CRACD FMNL2 KBTBD8 KLHL4 MICAL3 MYBPC1 PSD3 REG3A RFPL3 TBC1D14

Column: 13195_2018_458_MOESM3_ESM.xlsx-Regions-Unnamed_8
Caption: The replicated sets of SNPs under plans 1–**3**  Detailed information about the AD-associated SNPs under analysis plan 2 (only males). (XLSX 57 kb)
Genes (15): ADCY8 CDC45 CTNNA2 EFR3A FMNL2 LMOD3 MTUS1 MUC22 PCDH11X RFPL3 RPRM SYNM UTP20 WDR1 ZNF326

Column: 13195_2018_458_MOESM2_ESM.xlsx-Non-replicated_Set_of_SNPs-Unnamed_4
Caption: The replicated sets of SNPs under plans 1–3 contained 31, **2**  Detailed information about the AD-associated SNPs under analysis plan 1 (males and females). (XLSX 72 kb)
Genes (25): AP2A2 APOC1 APOE BCAM BCL3 BMP3 CCSER1 CD82 CEACAM16 CHID1 CREB5 DOK6 EPOP FAM234B FMNL2 GPAM HEBP1 MAP4K4 MAPK7 NECTIN2 PRNP SFT2D2 SFXN1 SNAP91 TNFRSF21

Column: 13195_2018_458_MOESM2_ESM.xlsx-Meta-analysis_Set_of_SNPs-Unnamed_4
Caption: The replicated sets of SNPs under plans 1–3 contained 31, **2**  Detailed information about the AD-associated SNPs under analysis plan 1 (males and females). (XLSX 72 kb)
Genes (8): AP2A2 BCL3 LHX1 MYO16 NECTIN2 PAX5 TOMM40 TRIM56

Column: 13195_2018_458_MOESM2_ESM.xlsx-Nominally_Sig_Set_of_SNPs-Unnamed_4
Caption: The replicated sets of SNPs under plans 1–3 contained 31, **2**  Detailed information about the AD-associated SNPs under analysis plan 1 (males and females). (XLSX 72 kb)
Genes (16): ADK AGO2 COL4A4 COQ8B IL1RAPL1 MET OR6S1 PAX5 PRKG1 SLC52A1 SLFN11 SLIT2 SMAD3 SSUH2 TXNL1 WDR91

Column: 13195_2018_458_MOESM2_ESM.xlsx-Regions-Unnamed_8
Caption: The replicated sets of SNPs under plans 1–3 contained 31, **2**  Detailed information about the AD-associated SNPs under analysis plan 1 (males and females). (XLSX 72 kb)
Genes (17): ADAMTS5 BCAS3 CACNA1G CD2AP EXOC4 F5 GRIN2B IRS1 KLHL14 MEGF10 MSX2 MYO16 PCDH18 PRKG1 RAD18 SYNM TYW2
